Paper: PMC13812983
Gene lists read by software from the paper's tables and supplementary files (Rummagene). Names were converted to human gene symbols, whatever the organism studied; row order is not kept.

Column: v1.xml-Table_1-Targeted_genes
Genes (5): TBX21 IL17A IL22 STAT3 GAPDH
